Gene lists read by software from the paper's tables and supplementary files (Rummagene). Names were converted to human gene symbols, whatever the organism studied; row order is not kept.

Genes (12): HDAC8, SIRT4, HDAC3, SIRT5, SIRT3, HDAC11, SIRT2, HDAC1, SIRT1, HDAC2, SIRT7, SIRT6
Column: fnins-13-00864.nxml--Unnamed_0
Caption: Sirt1, as important targets for epigenetic modification of NVU and BBB in stroke recovery (**Table 1**)  NVU HDAC cell expression profile and effect in post-stroke recoveryHDAC1HDAC2HDAC3HDAC8HDAC4 (a)HDAC5 (a)HDAC7 (a)HDAC9 (a)HDAC6 (b)HDAC10 (b)SIRT1SIRT2SIRT3SIRT4SIRT5SIRT6SIRT7HDAC11

Paper: PMC6732937
